Source: Rummagene, which extracts columns of genes from supplementary tables. Genes are given as human symbols even where the study used another organism, and not in the table's order.

Genes (19): C2, C4A, CKLF, C12orf57, NUCLEOLIN, C6, PLAC8, POLR3F, C9, C3, PLEKHM1, CD82, C5, POLR3H, POLR3G, MIEN1, SUPT20H, TBL1XR1, C7
Column: ja5c09718_si_001.pdf-0-Atom_1

Genes (17): NUCLEOLIN, CD82, C3, C5, C2, F11, POLR3H, POLR3G, PLAC8, SUPT20H, F2, MIEN1, C4A, POLR3F, MAMLD1, TBL1XR1, CKLF
Column: ja5c09718_si_001.pdf-0-Atom_2

Genes (10): C4A, CD82, POLR3F, POLR3H, CKLF, MIEN1, C5, NUCLEOLIN, TBL1XR1, POLR3G
Column: ja5c09718_si_001.pdf-1-Atom

Genes (9): CD82, CKLF, TBL1XR1, C4A, POLR3G, C2, POLR3H, MIEN1, NUCLEOLIN
Column: ja5c09718_si_001.pdf-1-Atom_2

Genes (12): C3, CNOT11, CD82, PLAC8, POLR3H, POLR3F, CKLF, MIEN1, TBL1XR1, NUCLEOLIN, C7, POLR3G
Column: ja5c09718_si_001.pdf-1-Atom_3

Genes (7): MIEN1, CD82, POLR3F, C2, C12orf57, POLR3G, POLR3H
Column: ja5c09718_si_001.pdf-1-Atom_4

Genes (6): C4A, C2, SUPT20H, C3, C5, C9
Column: ja5c09718_si_001.pdf-2-Atom_2

Genes (15): C6, POLR3G, PLAC8, NUCLEOLIN, SUPT20H, C5, TBL1XR1, C4A, C12orf57, POLR3E, BBS9, C2, CD82, C9, C3
Column: ja5c09718_si_001.pdf-3-Atom

Genes (5): C4A, C5, NUCLEOLIN, CKLF, SUPT20H
Column: ja5c09718_si_001.pdf-3-Atom_1

Genes (10): TBL1XR1, POLR3E, CD82, C9, C4A, C12orf57, BBS9, SUPT20H, C2, C6
Column: ja5c09718_si_001.pdf-3-Atom_2

Genes (13): F11, F7, MAMLD1, F5, F10, F3, LZTS1, F9, PLAC8, ATP5PF, F8, F2, F12
Column: ja5c09718_si_001.pdf-3-Atom_3

Genes (14): F10, F9, ATP5PF, TBL1XR1, F8, F12, MAMLD1, LZTS1, C4A, F3, PLAC8, C2, C3, F2
Column: ja5c09718_si_001.pdf-3-Atom_5

Genes (8): POLR3H, POLR3G, C5, NUCLEOLIN, CKLF, TBL1XR1, C4A, POLR3F
Column: ja5c09718_si_001.pdf-4-B

Genes (6): C12orf57, POLR3H, C2, POLR3G, CD82, MIEN1
Column: ja5c09718_si_001.pdf-4-A_1

Genes (10): POLR3F, C3, TBL1XR1, SUPT20H, CKLF, NUCLEOLIN, PLAC8, POLR3H, C5, C2
Column: ja5c09718_si_001.pdf-4-B_1

Genes (6): SUPT20H, C2, C3, C4A, PLAC8, C5
Column: ja5c09718_si_001.pdf-5-B

Genes (7): C9, C12orf57, C3, C6, PLAC8, C7, C2
Column: ja5c09718_si_001.pdf-5-C

Genes (16): F2, C3, F3, F12, F8, F5, ATP5PF, PLAC8, C4A, C6, F10, F11, C7, C2, F9, F7
Column: ja5c09718_si_001.pdf-5-D

Genes (5): TBL1XR1, C3, CD82, C7, C9
Column: ja5c09718_si_001.pdf-5-A_1

Genes (6): C4A, CKLF, NUCLEOLIN, POLR3F, C2, POLR3H
Column: ja5c09718_si_001.pdf-5-B_1

Genes (7): C3, C9, C5, POLR3G, C7, TBL1XR1, MIEN1
Column: ja5c09718_si_001.pdf-5-C_1

Genes (6): SUPT20H, C2, POLR3G, TBL1XR1, NUCLEOLIN, C5
Column: ja5c09718_si_001.pdf-6-B

Genes (6): POLR3F, CKLF, POLR3G, C2, SUPT20H, PLAC8
Column: ja5c09718_si_001.pdf-6-B_1

Genes (6): C3, POLR3G, C2, CD82, MIEN1, PLAC8
Column: ja5c09718_si_001.pdf-6-C_1

Genes (12): F2, CD82, F11, F5, F8, POLR3G, ATP5PF, F10, F3, F12, F7, F9
Column: ja5c09718_si_001.pdf-7-Atom

Genes (16): NUCLEOLIN, MIEN1, C2, CKLF, POLR3F, C9, SUPT20H, C5, TBL1XR1, C12orf57, POLR3G, CD82, PLAC8, C7, C6, POLR3H
Column: ja5c09718_si_001.pdf-7-Atom_1

Genes (13): POLR3F, SUPT20H, NUCLEOLIN, C2, CKLF, C4A, C3, POLR3H, MIEN1, PLAC8, CD82, C5, TBL1XR1
Column: ja5c09718_si_001.pdf-7-Atom_2

Genes (8): CKLF, SUPT20H, C2, MIEN1, POLR3G, PLAC8, CD82, C5
Column: ja5c09718_si_001.pdf-8-Atom

Genes (11): C5, C2, POLR3G, MIEN1, PLAC8, TBL1XR1, SUPT20H, CKLF, NUCLEOLIN, POLR3F, POLR3H
Column: ja5c09718_si_001.pdf-8-Atom_2

Genes (14): TBL1XR1, C2, C7, C12orf57, POLR3H, F3, NUCLEOLIN, C4A, C3, F2, MIEN1, CD82, C6, C5
Column: ja5c09718_si_001.pdf-8-Atom_3

Genes (6): C3, PLAC8, C5, C2, POLR3F, C6
Column: ja5c09718_si_001.pdf-8-Atom_4

Genes (9): CD82, NUCLEOLIN, POLR3F, MIEN1, POLR3E, POLR3H, CKLF, POLR3G, TBL1XR1
Column: ja5c09718_si_001.pdf-9-Atom

Genes (8): CKLF, CNOT11, POLR3F, POLR3E, MIEN1, POLR3H, TBL1XR1, POLR3G
Column: ja5c09718_si_001.pdf-9-Atom_2

Genes (6): PLAC8, C4A, C7, SUPT20H, NUCLEOLIN, C12orf57
Column: ja5c09718_si_001.pdf-9-Atom_4

Genes (9): POLR3G, C2, CD82, PLAC8, SUPT20H, POLR3H, C5, TBL1XR1, MIEN1
Column: ja5c09718_si_001.pdf-11-B

Genes (11): POLR3H, C7, CKLF, POLR3F, C2, C6, MIEN1, NUCLEOLIN, C4A, C5, C12orf57
Column: ja5c09718_si_001.pdf-11-C

Genes (6): PLAC8, C5, POLR3H, C4A, CD82, C3
Column: ja5c09718_si_001.pdf-11-B_1

Genes (8): C2, CKLF, C5, C4A, C6, POLR3F, C12orf57, C9
Column: ja5c09718_si_001.pdf-11-C_1

Genes (19): C3, C7, C4A, POLR3G, F3, C5, F11, F2, F7, F9, F12, F10, POLR3E, NUCLEOLIN, C12orf57, PLAC8, C9, F8, MIEN1
Column: ja5c09718_si_001.pdf-11-D_1

Genes (8): CKLF, POLR3G, POLR3H, MIEN1, POLR3F, C3, C6, TBL1XR1
Column: ja5c09718_si_001.pdf-12-A

Genes (8): C4A, TBL1XR1, MIEN1, CD82, C5, POLR3H, C2, POLR3G
Column: ja5c09718_si_001.pdf-12-B

Genes (11): C12orf57, CKLF, C4A, NUCLEOLIN, C5, C2, MIEN1, C9, C7, POLR3F, POLR3H
Column: ja5c09718_si_001.pdf-12-C

Genes (16): CNOT11, C12orf57, ATP5PF, POLR3E, C9, F12, F10, POLR3G, POLR3F, C4A, NUCLEOLIN, F5, C3, MIEN1, F11, CD82
Column: ja5c09718_si_001.pdf-12-D

Genes (6): POLR3G, PLAC8, C5, MIEN1, SUPT20H, TBL1XR1
Column: ja5c09718_si_001.pdf-12-B_1

Genes (6): C4A, MIEN1, NUCLEOLIN, POLR3H, CKLF, POLR3F
Column: ja5c09718_si_001.pdf-12-C_1

Paper: PMC12465000
